Gene lists read by software from the paper's tables and supplementary files (Rummagene). Names were converted to human gene symbols, whatever the organism studied; row order is not kept.

Genes (12): PEG3, TRAPPC9, MEST, GNAS, SGCE, SNRPN, IMPACT, IGF2R, RASGRF1, GRB10, IGF2, ZDBF2
Column: 10519_2022_10112_MOESM1_ESM.xlsx-RESULTS-Gene
Caption: Supplementary file1 (XLSX 309 KB)

Paper: PMC9463359
